Paper: PMC6117313
Source: Rummagene, which extracts columns of genes from supplementary tables. Genes are given as human symbols even where the study used another organism, and not in the table's order.

Column: 41431_2018_169_MOESM1_ESM.docx-0-Gene; 41431_2018_169_MOESM1_ESM.docx-1-Gene; 41431_2018_169_MOESM1_ESM.docx-2-Gene
Caption: MAF ≥ 0.001 in at least one ethnic group (Fig. 1 and Supplementary Table **S1**)  Supplementary data
Genes (5): DSC2 DSG2 DSP JUP PKP2
